Paper: PMC11886603
Gene lists read by software from the paper's tables and supplementary files (Rummagene). Names were converted to human gene symbols, whatever the organism studied; row order is not kept.

Column: CJP2-11-e70018-s001.pdf-3-Biomarker
Genes (8): TP53, RET, NRG1, STK11, CD274, NRAS, PIK3CA, ROS1
